Source: Rummagene, which extracts columns of genes from supplementary tables. Genes are given as human symbols even where the study used another organism, and not in the table's order.

Genes (5): TNF, AKT1, PTGS2, ALB, IL6
Column: medi-104-e45879.nxml-Table_2-Target

Paper: PMC12622699
